Gene lists read by software from the paper's tables and supplementary files (Rummagene). Names were converted to human gene symbols, whatever the organism studied; row order is not kept.

Genes (1340): A1BG, A2M, AARS1, ABCB11, ABCB6, ABHD14B, ABHD16A, ABI1, ABI3BP, ABRACL, ACADVL, ACAN, ACAP1, ACAT2, ACE, ACHE, ACKR1, ACLY, ACO1, ACO2, ACOT7, ACTB, ACTG1, ACTN1, ACTN4, ACTR1A, ACTR1B, ACTR2, ACTR3, ADAM10, ADAMTS13, ADD1, ADD2, ADGRG6, ADH4, ADH5, ADIPOQ, ADPRH, ADSL, AFM, AGRN, AGT, AHCY, AHNAK, AHSG, AIDA, AK1, AK2, AKAP19, AKR1A1, AKR1B1, AKR7A2, ALAD, ALB, ALDH16A1, ALDH1A1, ALDOA, ALDOC, ALOX12, ALPL, AMBP, AMH, AMPD2, ANGPT1, ANGPTL2, ANGPTL6, ANGPTL8, ANK1, ANO6, ANPEP, ANTXR2, ANXA1, ANXA11, ANXA3, ANXA4, ANXA5, ANXA6, ANXA7, AP1B1, AP1G1, AP2B1, AP2M1, APCS, APEH, APMAP, APOA1, APOA2, APOA4, APOA5, APOB, APOC1, APOC2, APOC3, APOC4, APOD, APOE, APOF, APOH, APOL1, APOM, APP, APPL2, APRT, AQP1, ARAP1, ARCN1, ARF4, ARF5, ARF6, ARG1, ARHGAP1, ARHGAP18, ARHGAP45, ARHGAP6, ARHGDIA, ARHGDIB, ARID4A, ARL6IP5, ARPC1B, ARPC2, ARPC3, ARPC5, ARRB1, ARRDC1, ASAP2, ATIC, ATL3, ATP1A1, ATP1B3, ATP2A2, ATP2A3, ATP2B4, ATP5F1A, ATP5F1B, ATP5F1C, ATP5ME, ATP5PO, ATP6V0A1, ATP6V0C, ATP6V0D2, ATP6V1A, ATP6V1B2, ATP6V1E1, ATP6V1H, ATRN, AZGP1, B2M, B4GALT1, BAIAP2, BAIAP2L1, BANF1, BASP1, BAX, BCAM, BCAP31, BCHE, BID, BIN2, BLMH, BLVRA, BLVRB, BMP1, BPGM, BPIFA1, BPIFB1, BRK1, BROX, BSG, BST1, BST2, BTD, BTK, C16orf54, C19orf33, C1QA, C1QB, C1QC, C1R, C1RL, C1S, C1orf56, C2, C3, C4A, C4B, C4BPA, C4BPB, C5, C5AR1, C6, C7, C8A, C8B, C8G, C9, CA1, CA13, CA2, CA4, CACYBP, CALCRL, CALD1, CALM1, CALML5, CALR, CAMK1, CAMP, CAND1, CANX, CAP1, CAPN1, CAPN7, CAPNS1, CAPZA1, CAPZA2, CAPZB, CASP14, CASP3, CASS4, CAST, CAT, CAVIN2, CBR1, CCDC110, CCDC73, CCL5, CCNY, CCS, CCT2, CCT3, CCT4, CCT5, CCT6A, CCT7, CCT8, CD101, CD109, CD14, CD151, CD177, CD226, CD247, CD34, CD36, CD37, CD44, CD47, CD55, CD58, CD59, CD5L, CD81, CD82, CD84, CD8A, CD9, CD99, CDC37, CDC42, CDC42SE2, CDH1, CDH5, CDHR2, CDHR5, CEACAM1, CEACAM5, CEACAM6, CELSR2, CENPF, CES1, CETP, CFB, CFD, CFH, CFHR1, CFHR2, CFHR4, CFI, CFL1, CFP, CHMP2A, CHMP4B, CHMP5, CHMP6, CIB1, CIDEB, CKAP5, CKMT1A, CLC, CLDN5, CLEC1B, CLEC3B, CLIC1, CLIC4, CLINT1, CLTA, CLTC, CLU, CMIP, CMPK1, CMTM5, CMTM6, CNDP1, CNDP2, CNIH4, CNN2, CNP, COL18A1, COL1A1, COL1A2, COL2A1, COL3A1, COL4A1, COL4A2, COL6A1, COL6A2, COL6A3, COL6A6, COLEC10, COLEC11, COMP, COPA, COPB2, COPE, COPG1, COPS2, COPS3, COPS4, COPS5, COPS6, COPS8, COPZ1, CORO1A, CORO1B, CORO1C, COTL1, COX4I1, COX5A, CP, CPB2, CPM, CPN1, CPN2, CPNE1, CPNE3, CR1, CRIP2, CRKL, CRLF3, CRP, CRTAC1, CRYGN, CS, CSK, CSRP1, CSTA, CTDSPL, CTSA, CTSC, CTSG, CTTN, CUL2, CXCR2, CYB5R3, CYBB, CYBRD1, CYCS, CYFIP1, CYFIP2, CYRIB, DAAM1, DARS1, DBH, DBI, DBN1, DBNL, DCD, DCTN2, DDB1, DDI2, DDOST, DEF6, DENR, DERA, DIAPH1, DLD, DLST, DMBT1, DMTN, DNAI2, DNM1L, DNM2, DNM3, DOCK10, DOCK11, DOCK2, DOK2, DOK3, DOP1B, DPP3, DPP4, DPYSL2, DSG1, DSG2, DSP, DSTN, DTD1, DUSP3, DYNC1H1, DYNLL2, ECE1, ECH1, ECM1, EEA1, EEF1D, EEF1G, EEF2, EFEMP1, EFNB1, EGFR, EHD1, EHD2, EHD3, EHD4, EIF2S1, EIF3B, EIF4A1, EIF4H, ELOC, EMD, EMILIN1, EML2, ENDOD1, ENG, ENO1, ENO2, EPB41, EPB41L2, EPB42, EPS15, EPS8, EPS8L2, ERAP1, ERBIN, ERMAP, ERP29, ERP44, ESAM, ESD, ESYT1, ESYT2, ETF1, ETFA, EVA1B, EVI2B, EVPL, EZR, F11, F11R, F12, F13A1, F13B, F2, F2RL3, F3, F5, F8, F9, FABP4, FABP5, FAH, FAM151A, FARSB, FAS, FASN, FAT1, FAT4, FBLN1, FBP1, FBXO7, FCER1G, FCGBP, FCGR2A, FCGR3A, FCGR3B, FCN1, FCN2, FCN3, FDPS, FERMT3, FGA, FGB, FGFBP2, FGG, FGL1, FGR, FH, FHL1, FHOD1, FIS1, FKBP1A, FKBP2, FLG2, FLII, FLNA, FLOT1, FLOT2, FMN2, FMNL1, FN1, FN3K, FPR2, FTH1, FTL, FYB1, FYN, G6PD, GANAB, GAPDH, GATD3, GC, GCA, GCLM, GDI1, GDI2, GET3, GFUS, GGACT, GIGYF2, GLIPR2, GLO1, GLOD4, GLRX, GLRX3, GMFG, GMPPA, GMPPB, GMPR, GNA13, GNAI2, GNAI3, GNAQ, GNAS, GNAZ, GNB1, GNB2, GNB4, GNG11, GNG12, GNG2, GNG5, GOT1, GOT2, GP1BA, GP1BB, GP2, GP5, GP6, GP9, GPD2, GPI, GPLD1, GPRC5A, GPRC5B, GPRC5C, GPSM3, GPX1, GPX3, GRAP2, GRB2, GRHPR, GSN, GSR, GSS, GSTK1, GSTO1, GSTP1, GTPBP2, GYG1, GYPA, GYPC, H1-0, H1-5, H4C1, HABP2, HADHA, HAGH, HAPLN1, HBA1, HBB, HBD, HBG1, HBG2, HCK, HDHD2, HEG1, HFE, HGFAC, HGS, HINT1, HINT2, HK1, HK3, HLA-A, HLA-B, HLA-C, HLA-DRA, HLA-DRB1, HLA-DRB3, HLA-DRB5, HMCN1, HMCN2, HNRNPK, HP, HPR, HPRT1, HPSE, HPX, HRG, HRNR, HSD17B12, HSD17B4, HSP90AA1, HSP90AB1, HSP90B1, HSPA4, HSPA5, HSPA8, HSPA9, HSPB1, HSPD1, HSPG2, HSPH1, HUWE1, HYAL1, HYOU1, ICAM1, ICAM2, ICAM3, IDH1, IDH2, IFT80, IGF2BP3, IGFALS, IGLL1, IHH, ILK, INF2, INHBE, INPP4B, INPP5A, IPO5, IPO7, IPO9, IQGAP1, IQGAP2, IRAK4, ISG15, ISOC1, IST1, ITGA2, ITGA2B, ITGA3, ITGA4, ITGA5, ITGA6, ITGAL, ITGAM, ITGB1, ITGB2, ITGB3, ITIH1, ITIH2, ITIH3, ITIH4, ITLN2, JAM3, JCHAIN, JUP, KALRN, KATNAL2, KCTD12, KEL, KIF2A, KLHL18, KLKB1, KNG1, KPLCE, KPNB1, KPRP, KRAS, LACRT, LAMA2, LAMB1, LAMC1, LAMTOR1, LAMTOR3, LAP3, LASP1, LBP, LCAT, LCK, LCN2, LCP1, LCP2, LDHA, LDHB, LDLR, LGALS1, LGALS3, LGALS3BP, LGALS9, LGALSL, LHFPL2, LIMS1, LINS1, LMAN1, LMAN2, LPA, LPL, LRBA, LRG1, LRP1, LRRC32, LRRC59, LRRFIP2, LRRN4, LSM1, LSR, LTA4H, LTB4R, LTBP1, LTF, LUM, LY6G6F, LYN, LYPLAL1, LYZ, MANF, MAOB, MAPK1, MAPK14, MAPK1IP1L, MAPRE1, MAPRE2, MARCHF8, MARCKS, MARCO, MASP1, MASP2, MBL2, MDH1, MDH2, ME2, MED13L, MFGE8, MGAM, MGLL, MIA3, MIF, MINDY1, MLEC, MME, MMP9, MMRN1, MMRN2, MPP1, MPST, MSN, MSRA, MT-CO2, MTHFD1, MTPN, MTTP, MUC1, MUC16, MUC2, MUC21, MUC4, MUC5AC, MUC5B, MUC6, MVB12A, MVP, MYADM, MYCT1, MYDGF, MYH14, MYH9, MYL4, MYL6, MYL9, MYLK, MYO1B, MYO1C, MYO1G, NAE1, NAP1L1, NAP1L4, NAPA, NAPRT, NBEAL2, NCAM1, NCK2, NCKAP1, NCKAP1L, NCKIPSD, NDRG1, NEXN, NHERF1, NHERF2, NIBAN1, NIBAN2, NID1, NID2, NIPSNAP3A, NME1, NNT, NPEPPS, NRGN, NRP1, NSF, NSFL1C, NT5E, NUCB1, NUTF2, OIT3, OLA1, OLFM4, ORM1, ORM2, OSTF1, OTUB1, OXSR1, P2RX1, P4HB, PA2G4, PACSIN2, PAFAH1B1, PAICS, PAK2, PARK7, PARVB, PCBP1, PCMT1, PCSK6, PCSK9, PCYOX1, PCYOX1L, PDCD10, PDCD6, PDCD6IP, PDE5A, PDIA3, PDIA4, PDIA5, PDIA6, PDLIM1, PDLIM5, PDLIM7, PEBP1, PECAM1, PEPD, PF4, PF4V1, PFDN1, PFDN2, PFDN5, PFKL, PFKM, PFKP, PFN1, PGAM1, PGD, PGK1, PGLS, PGLYRP2, PGM1, PGM2, PGRMC1, PHB1, PHB2, PIGR, PIKFYVE, PIN1, PIP, PIP4K2A, PKHD1L1, PKLR, PKM, PLA2G7, PLEC, PLEK, PLEKHF2, PLEKHG4B, PLEKHO2, PLG, PLIN3, PLP2, PLS3, PLSCR1, PLTP, PLVAP, PLXDC2, PLXNA4, PLXNB2, PLXNB3, PMVK, PNP, PODXL, PON1, POSTN, PPBP, PPIA, PPIB, PPIF, PPM1A, PPM1F, PPP1CA, PPP1CB, PPP1R7, PPP2R1A, PPP3R1, PRDX1, PRDX2, PRDX3, PRDX4, PRDX5, PRDX6, PREP, PREX1, PRG4, PRKACB, PRKAR1A, PRKAR2B, PRKCA, PRKCB, PRKCD, PRKCSH, PRKG1, PRMT5, PROM1, PROS1, PRUNE1, PSMA1, PSMA2, PSMA3, PSMA4, PSMA5, PSMA6, PSMA7, PSMB1, PSMB10, PSMB2, PSMB3, PSMB4, PSMB5, PSMB6, PSMB7, PSMB8, PSMB9, PSMC1, PSMC2, PSMC3, PSMC4, PSMC5, PSMC6, PSMD1, PSMD11, PSMD12, PSMD13, PSMD14, PSMD2, PSMD3, PSMD5, PSMD6, PSMD7, PSME1, PSME2, PSMF1, PSTPIP2, PTBP1, PTGS1, PTP4A2, PTPA, PTPN12, PTPN18, PTPN6, PTPRA, PTPRB, PTPRC, PTPRJ, PTTG1IP, PTX3, PURA, PXDN, PYGB, PYGL, PZP, QDPR, QSOX1, RAB10, RAB13, RAB14, RAB18, RAB1A, RAB1B, RAB21, RAB27B, RAB32, RAB35, RAB39A, RAB5A, RAB5B, RAB5C, RAB6A, RAB6B, RAB7A, RAB8A, RAB8B, RAC2, RAD23A, RAD23B, RALB, RAN, RANBP1, RAP1A, RAP1B, RAP1GAP2, RAP1GDS1, RAP2B, RASA3, RASGRP2, RBP4, RDH11, RDX, RELN, RENBP, RGCC, RGS18, RGS19, RHAG, RHEB, RHOA, RHOC, RHOF, RHOG, RIPOR2, RNF11, RNH1, ROCK2, RP2, RPE, RPL30, RPN1, RPN2, RRAS, RRAS2, RSU1, RTCB, RTN3, RTN4, RUVBL1, RUVBL2, S100A10, S100A11, S100A4, S100A6, S100A8, S100A9, SAA1, SAA2, SACM1L, SBSN, SCAMP2, SCAMP3, SCFD1, SCGB3A1, SDCBP, SEC13, SEC22B, SELENBP1, SELENOP, SELL, SELP, SELPLG, SEMA4A, SEPTIN11, SEPTIN5, SEPTIN6, SEPTIN7, SERPINA1, SERPINA10, SERPINA3, SERPINA4, SERPINA6, SERPINA7, SERPINB1, SERPINB6, SERPINB9, SERPINC1, SERPIND1, SERPINE1, SERPINF1, SERPINF2, SERPING1, SERPINH1, SFTPD, SH3BGRL, SH3BGRL3, SHANK3, SHBG, SIRPA, SIT1, SKAP2, SKP1, SLC14A1, SLC16A7, SLC1A5, SLC25A11, SLC25A3, SLC29A1, SLC2A1, SLC2A4, SLC34A2, SLC3A2, SLC40A1, SLC44A1, SLC44A2, SLC44A4, SLC4A1, SLC6A14, SLCO2A1, SLK, SMIM1, SMIM22, SMIM5, SNAP23, SNCA, SND1, SNRPA, SNTB1, SNX17, SNX2, SNX3, SOD1, SOD2, SPARC, SPCS2, SPN, SPP2, SPTA1, SPTB, SPTBN1, SPTBN4, SRC, SRGN, SRI, SSC5D, SSR4, ST8SIA4, STAB1, STAT3, STEAP3, STEAP4, STIM1, STIP1, STK10, STK24, STK26, STK4, STOM, STON2, STRAP, STX11, STX4, STX7, STXBP2, STXBP3, SUGT1, SUSD1, SUSD2, SVEP1, SYK, SYTL4, TACSTD2, TAGLN2, TALDO1, TAOK1, TAOK3, TARS1, TBCA, TBXAS1, TC2N, TCP1, TF, TFG, TFRC, TGFB1, TGFB1I1, TGFBI, TGM2, TGM3, THBD, THBS1, THBS4, TIMP1, TJP2, TKFC, TKT, TLN1, TM4SF1, TMBIM1, TMC4, TMC5, TMED10, TMED8, TMED9, TMEM40, TMOD1, TMOD3, TMSB10, TMSB4X, TMT1A, TNC, TNFAIP8, TNIK, TNN, TNPO1, TOLLIP, TOM1L2, TOR4A, TPD52L2, TPI1, TPM1, TPM3, TPM4, TPP1, TPP2, TPT1, TREML1, TRIM58, TRIP10, TSG101, TSKU, TSN, TSNAX, TSPAN1, TSPAN14, TSPAN15, TSPAN2, TSPAN33, TSPAN4, TSPAN7, TSPAN9, TST, TTN, TTR, TTYH3, TUBA1B, TUBA1C, TUBA4A, TUBA8, TUBAL3, TUBB, TUBB1, TUBB6, TUBB8, TUFM, TWF2, TXN, TXNDC17, TXNDC5, TXNL1, TXNRD1, TYMP, TYROBP, UBA1, UBA3, UBA7, UBASH3B, UBE2L3, UBE2O, UBE2V2, UBR4, UFM1, UGGT1, UGP2, UNC13D, UNC45A, UQCRC1, UQCRC2, UROD, USP14, USP5, VAMP3, VAMP7, VAMP8, VAPA, VASP, VAV1, VCAM1, VCAN, VCL, VCP, VDAC1, VDAC2, VDAC3, VIM, VNN1, VNN2, VPS28, VPS37B, VPS4A, VPS4B, VSIR, VTA1, VTN, VWA5A, VWF, WARS1, WAS, WASF2, WDR1, WDR44, WDR77, WIPF1, XPNPEP1, XPNPEP2, XPO1, XPO7, YARS1, YES1, YWHAB, YWHAE, YWHAG, YWHAH, YWHAQ, YWHAZ, ZYX
Column: 13578_2023_1112_MOESM1_ESM.xlsx-Table_S1-Unnamed_3
Caption: Quantitative LC–MS/MS proteomics found **1**  Additional file 1: Table S1. Proteins identified by proteomic analysis using LFQ intensity value ≠ 0 in at least one out of 72 samples. Table S2. Differentially expressed exosomal proteins in lung cancer patients with brain meatstasis vs. locally advanced comparison (fold change ≥ 2 or ≤ 0.5 and p < 0.05). Table S3. Differentially expressed exosomal proteins in lung cancer patients with liver meatstasis vs. locally advanced comparison (fold change ≥ 2 or ≤ 0.5 and p < 0.05). Table S4. Exosomal proteins were clustered by soft clustering in HC, LA and BM cohorts. Table S5. Differentially expressed exosomal proteins in lung cancer patients with brain meatstasis vs. liver metastasis comparison (fold change ≥ 2 or ≤ 0.5 and p < 0.05). Table S6. Exosomal proteins were clustered by soft clustering in HC, LA and LM cohorts

Genes (109): A1BG, ABI3BP, ACTB, ACTN1, ADH1B, AGT, AHNAK, AHSG, ALB, AMBP, ANGPTL6, ANXA11, ANXA3, ANXA6, APOC3, APOD, APOL1, APOM, ARHGDIB, ATP1A1, B2M, BTK, C16orf54, C1QB, C1R, C8G, CAMP, CAP1, CCT2, CD226, CD34, CD47, CD59, CD5L, CFB, CFP, COL1A2, COL6A1, CRTAC1, DCD, DSG1, DSP, EPS8, EZR, F2, FMN2, GLIPR2, GP1BA, GP5, GPRC5B, H1-4, HEG1, HP, HRNR, HSP90AA1, ICAM3, ITIH1, ITIH2, ITIH3, ITIH4, JCHAIN, KPRP, LPA, MASP1, MASP2, MUC1, MUC16, MUC5B, MYCT1, MYH9, NAP1L1, NHERF2, PDCD6IP, PFN1, PGLYRP2, PNP, POSTN, PSMA1, QSOX1, RAB1A, RAB1B, RAB27B, RAB5C, RAB8A, RHOG, RSU1, SELL, SEPTIN11, SEPTIN2, SEPTIN6, SEPTIN7, SERPINF1, SMIM1, SNAP23, SOD1, SSC5D, STOM, STX7, TAGLN2, TF, TFRC, TMSB4X, TNC, TUBB1, UBA52, VCAN, VTN, WDR1, YWHAQ
Column: 13578_2023_1112_MOESM1_ESM.xlsx-Table_S2-Unnamed_2

Genes (132): A1BG, ACTA1, ACTB, ACTG1, ACTN1, ADAMTS13, ADH1B, AHNAK, AHSG, ANXA11, ANXA2, ANXA3, ANXA6, APOA1, APOA2, APOC1, APOC3, APOC4, APOD, APOH, APOL1, APOM, APP, AQP1, ARF1, ATP1A1, ATP2B4, B2M, BAIAP2, BCAM, C16orf54, C1QB, C1R, C1S, C4BPA, CA2, CALM1, CAMP, CAPZA1, CCT5, CD226, CD34, CD44, CD47, CD5L, CD81, CELSR2, CFB, CFP, COL1A2, COLEC11, CPN1, CPN2, DEFA3, EPS8, F11R, F2, FCGR2A, FCN1, FGA, FLOT1, GLIPR2, GNAI2, GNB1, GPRC5B, GPRC5C, H1-0, H1-4, HEG1, HP, HRNR, HSPA5, HSPA8, HSPB1, ICAM3, ITGAM, ITGB2, ITIH2, ITIH3, ITIH4, JCHAIN, KRAS, LASP1, LDHB, LIMS1, LPA, LTBP1, LYN, MASP2, NHERF2, NID1, P4HB, PARVB, PCYOX1, PPIA, PRDX1, RAB1A, RAB1B, RAB5C, RAB6B, RAB8A, RGS19, RHOG, ROCK2, RSU1, S100A9, SELPLG, SERPINA4, SERPINB1, SERPIND1, SH3BGRL3, SLC25A5, SLC2A1, SMIM1, SNAP23, SRGN, SSC5D, ST13, STX7, SVEP1, TF, TFRC, TGFB1, TPM1, TXN, UBA1, UBA52, VCAN, VTN, VWF, YWHAG, YWHAQ
Column: 13578_2023_1112_MOESM1_ESM.xlsx-Table_S3-Unnamed_2

Genes (140): ACTG1, ACTR3, ADAM10, ANPEP, ANXA7, APMAP, APOA1, APOA2, APOC4, APOH, ARHGAP18, ARHGAP45, ARPC1B, ATIC, ATP2A3, ATP2B4, ATP6V1A, BAIAP2, BASP1, BCHE, BIN2, BLVRB, BSG, C4B, C5AR1, CAPN1, CAPZB, CCT6A, CCT7, CD9, CHMP4B, CLIC1, CNDP1, COL6A2, CORO1A, CORO1B, CORO1C, CPN1, CPN2, CYFIP1, DBNL, DERA, DMTN, DNAI2, EEF1G, EFNB1, ENDOD1, ENO2, EPS8, ERMAP, ESD, F11R, FCGR2A, FGG, FLG2, FLNA, G6PD, GGT1, GNG5, GP1BB, GP6, GPRC5C, GPX1, GRB2, GSR, HLA-DRA, HPSE, HSD17B4, HSPA1B, HSPA8, ITGAM, KRAS, LAMA2, LAMB1, LCAT, LIMS1, LOC102724971, MARCO, MDH1, MFGE8, MMP9, MUC2, NAPA, OLFM4, PAICS, PDCD10, PGM1, PIGR, PLXDC2, PODXL, PPP1CA, PRDX6, PRKACB, PRKAR1A, PSMB7, PSMC6, PSMD2, PTPRC, PTPRJ, PYGB, RAB14, RAB21, RAB5B, RALB, RAN, RASA3, RDX, RHOA, RPL30, S100A6, S100A8, SACM1L, SELENOP, SERPINA3, SERPINA7, SERPINB1, SLC25A5, SLC34A2, SNCA, SNX3, SPP2, SRC, STXBP2, TALDO1, TGM2, TKT, TM4SF1, TPM1, TUBB, TUBB8, UBE2O, UNC13D, VAMP8, VNN2, YES1, YWHAE, YWHAG, YWHAH, YWHAZ, ZYX
Column: 13578_2023_1112_MOESM1_ESM.xlsx-Table_S4-Table_S4_Exosomal_proteins_were_clustered_by_soft_clustering_in_HC_LA_and_BM_cohorts

Genes (172): ABI1, ABI3BP, ACHE, ACTB, ADH5, AHCY, AKR7A2, ALDH16A1, AMBP, ANGPTL2, ANXA1, ANXA11, ANXA3, APOB, APOD, APOF, APOM, APRT, ARID4A, ARRDC1, ATP1A1, ATP6V0A1, ATP6V1B2, ATRN, BLMH, BRK1, BTK, C1R, C1RL, C1orf56, C2, C3, C4BPB, C5, C6, C7, C8A, C8B, C8G, CA1, CALD1, CAPZA1, CCT3, CD151, CD34, CD59, CEACAM5, CES1, CFHR1, CFP, CLIC4, CLTA, COL4A1, COL6A6, CP, CPB2, CRIP2, CRP, CRTAC1, CYBRD1, DARS1, DDI2, DSG1, EEA1, ERP29, ESYT1, F2, F9, FCER1G, FGB, FKBP1A, FMN2, GCA, GDI1, GMFG, GMPPB, GNAS, GNB4, GPLD1, GPRC5A, GPRC5B, GPX3, HABP2, HGFAC, HLA-DRB1, HPX, HSPB1, HSPD1, ICAM1, ICAM3, IQGAP1, ITGA3, JUP, KPRP, LASP1, LDHB, LDLR, LGALS3, LPA, LRG1, LTB4R, LUM, MAPK1, MARCKS, MIF, MLEC, MUC1, MUC16, MUC4, MUC5AC, MUC5B, MVP, MYL4, MYO1C, NCKAP1L, NHERF1, NNT, ORM1, OSTF1, PACSIN2, PCSK6, PCSK9, PIP4K2A, PLSCR3, PLVAP, PPIF, PPM1A, PSMD14, PSTPIP2, PTX3, RAC2, RASGRP2, RRAS, SAA2-SAA4, SELL, SERPINA1, SERPINA4, SFTPD, SH3BGRL3, SLC1A5, SLC29A1, SMIM1, SMIM22, SNAP23, SND1, SOD1, SPTBN4, SSC5D, STAB1, STEAP4, STK10, STOM, STON2, STX4, SYTL4, TAOK1, TBCA, TNC, TNFAIP8, TNIK, TTN, TXNL1, TYMP, UBE2N, VAMP3, VDAC3, VPS4B, WAS, WDR44, WIPF1, YWHAB, YWHAQ
Column: 13578_2023_1112_MOESM1_ESM.xlsx-Table_S4-Unnamed_1

Genes (92): ACAT2, ACE, ACTR1B, ADAMTS13, ALAD, ANK1, APCS, APEH, APOA4, APOC2, APOE, BCAM, BST2, CAND1, CD14, CD81, CETP, CLTC, CLU, COLEC10, COMP, COPA, COPS3, COPS4, CTSA, DNM2, EEF1D, EHD2, EPB41, ERAP1, F11, F13A1, FAT1, FCGBP, FCN2, FH, GRHPR, GSN, GSTK1, GYPC, H2AC14, HBA1, HLA-A, HPR, HSPA4, IGLL5, IQGAP2, ITGAL, KPLCE, LAP3, LBP, LGALS3BP, MBL2, ME2, MMRN1, MSN, MYADM, MYO1G, OIT3, PABPC1, PGRMC1, PLA2G7, POSTN, PRG4, PROS1, PSMA6, PSMB1, PSMB2, PSMB3, PSMB4, PSMB9, PZP, RAB13, RAC1, RDH11, RELN, RGS18, SELP, SERPINE1, SLC44A2, SRI, ST8SIA4, STIM1, SULT1A1, SVEP1, TGFBI, THBS4, TMOD1, TUFM, TXNDC5, UROD, USP14
Column: 13578_2023_1112_MOESM1_ESM.xlsx-Table_S4-Unnamed_2

Genes (103): ACLY, AK1, ALDOA, ALOX12, ALPL, ANO6, APOC1, APP, ARF6, ARPC3, ATP5F1A, ATP5F1B, BPIFB1, CA2, CALM1, CAPNS1, CAPZA2, CD82, CD84, CDH5, CELSR2, CENPF, CFL1, CMPK1, CNN2, COTL1, CSRP1, CTTN, CYB5R3, DIAPH1, DPYSL2, DUSP3, ECE1, EHD3, EIF4A1, ENO1, F5, FCGR3B, FERMT3, FLOT1, FN3K, FYB1, GAPDH, GDI2, GNA13, GNG11, GSTO1, GYPA, HK1, HRG, HSP90AB1, HSPA5, ILK, INF2, IPO7, IST1, ITGA6, ITGB1, ITGB3, KATNAL2, MTPN, MYLK, NME2, NRGN, PARK7, PARVB, PCYOX1, PDIA6, PDLIM1, PGD, PKM, PLEK, PPBP, PPIA, PPP2R1A, PRDX4, PYGL, RAB10, RAB11B, RAB7A, RGS19, S100A11, SLC2A3, ST13, STIP1, STX11, TFG, TJP2, TLN1, TMOD3, TPM3, TPM4, TPP2, TSPAN9, TUBA1B, TUBA1C, TUBA4A, TUBA8, TUBB4B, UGP2, VCL, VCP, WDR1
Column: 13578_2023_1112_MOESM1_ESM.xlsx-Table_S4-Unnamed_3

Genes (106): ACTA1, ACTN1, ACTN4, ACTR2, ADD1, ARF1, ARHGAP1, ARHGDIA, ARHGDIB, ARPC2, ARPC4, ARPC5, ATP1B3, BANF1, CALR, CANX, CAP1, CAVIN2, CCT2, CD109, CD36, CD47, CRKL, EHD1, EPB42, FASN, FLOT2, FTH1, GNAI3, GNB2, GP1BA, GP5, GP9, GPI, GSTP1, H4C1, HPRT1, HSP90B1, ICAM2, IDH2, ITGA2, ITGA2B, KEL, KIF2A, KPNB1, LDHA, LGALSL, LY6G6F, LYN, MAPRE1, MAPRE2, MPP1, MYH9, MYL6, MYL9, NAP1L1, NAP1L4, NCKAP1, PDCD6, PDIA3, PEBP1, PF4, PFKL, PFKP, PFN1, PGAM1, PGK1, PLEC, PON1, PPIB, PRKAR2B, PSMD11, PTGS1, RAB1B, RAB27B, RAB2A, RAB5C, RAB6B, RAB8A, RAP1B, RAP2B, RP2, RSU1, S100A4, S100A9, SAA1, SAA2, SERPINB6, SKAP2, SLC44A1, SPARC, SPTA1, TAGLN2, TCP1, TGFB1, THBS1, TMED10, TMSB4X, TPI1, TUBB1, TWF2, TXN, UBA1, VASP, WARS1, WASF2
Column: 13578_2023_1112_MOESM1_ESM.xlsx-Table_S4-Unnamed_4

Genes (142): ABCB6, ABHD14B, ACKR1, ACTR1A, ADD2, ADIPOQ, AKAP19, ALDOC, ANXA4, ANXA5, ANXA6, AP1B1, AP2A1, ARF4, ARL6IP5, ARRB1, ATP2A2, BAIAP2L1, CALML5, CAMK1, CBR1, CCT4, CCT5, CCT8, CD226, CD99, CDC42, CFI, CMTM5, CMTM6, CNDP2, COL18A1, CS, CSK, DCTN2, DNM1L, DPP4, EFEMP1, EIF5A, ESAM, F2RL3, F8, FABP4, FAH, FCN1, FHOD1, FLII, FN1, FTL, GANAB, GLO1, GNAQ, GNAZ, GSPT1, H3C15, HCK, HFE, HLA-B, HLA-C, HNRNPK, HSP90AA1, HSPA6, HYOU1, IDH1, ISOC1, ITGA5, JAM3, KALRN, LAMC1, LCP2, LINS1, LRP1, LRRC32, MANF, MAOB, MDH2, MGLL, MME, MYL1, MYL12A, NCAM1, NEXN, NPEPPS, NT5E, OLA1, P2RX1, P4HB, PCBP1, PCMT1, PDE5A, PDLIM7, PECAM1, PGLS, PHB2, PLTP, PNP, PRDX3, PRDX5, PRKCA, PRKCB, PSMB10, PSMC2, PSMC3, PSMC4, PSMC5, PSME1, PTPN6, RAB1A, RHOC, RNH1, ROCK2, RPN1, RPN2, RTN4, SAR1A, SERPING1, SH3BGRL, SLC4A1, SOD2, SPTB, STEAP3, STRAP, STXBP3, SULT1A4, SYK, TAOK3, TBXAS1, TGFB1I1, TPD52L2, TPP1, TPT1, TREML1, TSPAN14, TSPAN33, TXNRD1, UBA7, UBE2L3, USP5, VAPA, VSIR, VTA1, XPNPEP2
Column: 13578_2023_1112_MOESM1_ESM.xlsx-Table_S4-Unnamed_5

Paper: PMC10540327 (part 1 of 2)
